Paper: PMC8196453
Gene lists read by software from the paper's tables and supplementary files (Rummagene). Names were converted to human gene symbols, whatever the organism studied; row order is not kept.

Column: 12936_2021_Article_3775.nxml--Compound
Caption: To perform 2D-QSAR, a complete data set containing 2**1**  Structures and their anti-malarial activities (IC50 values) of 21 anti-haemozoin compounds in building 2D-QSAR modelC1C2C3C4C5C6C7C8C9C10C11C12C13C14C15C16C17C18C19C20C21
Genes (12): BBS9, C12orf57, C2, C3, C4A, C5, C6, C7, C9, PLAC8, SUPT20H, TBL1XR1
